Paper: PMC12465532
Gene lists read by software from the paper's tables and supplementary files (Rummagene). Names were converted to human gene symbols, whatever the organism studied; row order is not kept.

Column: 40364_2025_Article_829.nxml-Table_1-Biomarker
Genes (6): CCL2, GFAP, IL34, MMP9, TMEM106B, TTR

Column: 40364_2025_Article_829.nxml-Table_1-Gene
Genes (8): CCL2, CHI3L1, GFAP, IL34, MMP9, NEFL, TMEM106B, TTR

Column: 40364_2025_Article_829.nxml-Table_2-Gene
Genes (6): A2M, ANGPT1, APOC1, PDGFRB, PZP, SERPINE1
